Source: Rummagene, which extracts columns of genes from supplementary tables. Genes are given as human symbols even where the study used another organism, and not in the table's order.

Genes (12): ODAM AMTN CABS1 SMR3A HTN3 FDCSP HTN1 SMR3B OPRPN STATH CSN3 MUC7
Column: srep31791-s2.xls-Supplementary_table_1_GTEx_txt-Unnamed_1
Caption: Supplementary Table S1

Paper: PMC4997351
